Paper: PMC11981627
Gene lists read by software from the paper's tables and supplementary files (Rummagene). Names were converted to human gene symbols, whatever the organism studied; row order is not kept.

Column: jciinsight-10-183080-s064.pdf-4-Antibody
Genes (6): CD28, CD4, CD8A, CXCR3, LAG3, TIGIT

Column: jciinsight-10-183080-s065.xlsx-Table_S4-feature
Genes (801): ABHD17A, ABI3, ABLIM1, ABRACL, ACTB, ACTG1, ACTN1, ACTN4, ACTR2, ADAM8, ADAR, ADGRE5, ADGRG1, ADRB2, AGTRAP, AHNAK, AIF1, AKAP13, AKNA, ALKBH7, ANAPC11, ANAPC16, ANKRD12, ANKRD44, ANP32B, ANXA1, ANXA2, ANXA6, AOAH, APMAP, APOBEC3G, APOL6, APRT, ARAP2, AREG, ARHGAP26, ARHGDIB, ARID4B, ARIH1, ARL4C, ARL6IP4, ARLN, ARMH1, ARPC2, ARPC3, ARPC5L, ASCL2, ASXL2, ATF7IP, ATM, ATP2B4, ATP5F1D, ATP5F1E, ATP5IF1, ATP5MC2, ATP5MC3, ATP5ME, ATP5MF, ATP5MG, ATP5MJ, ATP5MK, ATP5PB, ATP5PD, ATP5PF, ATP6V0E1, ATP6V1G1, ATP8A1, ATP8B4, ATRX, ATXN1, B2M, BANF1, BBLN, BHLHE40, BIN2, BIRC6, BRK1, BST2, BTF3, BTG1, BTG2, C11orf58, C12orf57, C12orf75, C19orf53, C1QBP, CALM1, CALM2, CAMK4, CANX, CAPG, CAPN12, CAPZB, CASP8, CAST, CBLB, CCDC85B, CCDC88C, CCL3, CCL4, CCL4L2, CCL5, CCND3, CCNI, CCNL1, CCR4, CCR5, CCR7, CD2, CD247, CD248, CD27, CD28, CD300A, CD37, CD3D, CD3E, CD3G, CD44, CD48, CD5, CD52, CD55, CD6, CD63, CD69, CD7, CD74, CD81, CD84, CD8A, CD8B, CD96, CD99, CDC42SE2, CDC50A, CDK17, CEBPD, CELF2, CEMIP2, CEP350, CFL1, CFLAR, CHCHD2, CHD2, CIAO2B, CIB1, CIRBP, CLEC2B, CLEC2D, CLIC1, CLIC3, CMC1, CNBP, CNN2, CNOT6L, COMMD6, COPS9, CORO1A, COTL1, COX4I1, COX5A, COX5B, COX6A1, COX6B1, COX6C, COX7A2, COX7A2L, COX7B, COX7C, COX8A, COXFA4, CRTAM, CRYBG1, CST7, CSTB, CTSC, CTSW, CUTA, CX3CR1, CXCR3, CXCR4, CXCR6, CXXC5, CYBA, CYRIB, DAD1, DAZAP2, DBI, DDIT4, DDX17, DDX3X, DDX6, DHRS7, DNAJB1, DOCK10, DOCK8, DOK2, DRAP1, DSTN, DTHD1, DUSP1, DUSP2, DYNC1H1, DYNLL1, DYNLRB1, EDF1, EEF1A1, EEF1B2, EEF1D, EEF2, EFHD2, EID1, EIF3E, EIF3F, EIF3G, EIF3H, EIF3K, EIF3L, EIF4G2, EIF5A, ELF1, ELOB, EMB, EML4, EMP3, ENO1, EOMES, EP300, ERH, ERN1, ETS1, EZR, F2R, FAU, FBL, FCER1G, FCGR3A, FCRL6, FGFBP2, FGR, FIS1, FLNA, FLT3LG, FNBP1, FOS, FOSB, FOSL2, FTH1, FTL, FUS, FXYD5, FYB1, FYN, GABARAP, GABARAPL2, GADD45B, GAPDH, GIMAP4, GIMAP7, GLG1, GLS, GMFG, GNAI2, GNG2, GNG5, GNLY, GNPTAB, GOLGA4, GPR174, GPR183, GPRIN3, GPSM3, GPX4, GRAP2, GSN, GSTP1, GTF3A, GUK1, GYPC, GZMA, GZMB, GZMH, GZMK, GZMM, H2AZ1, H3-3A, H3-3B, H4C3, HCST, HELZ, HIGD2A, HINT1, HLA-B, HLA-C, HLA-DPA1, HLA-DPB1, HLA-DRB1, HLA-DRB5, HLA-E, HMGB1, HMGN1, HMGN2, HNRNPA1, HNRNPA2B1, HNRNPLL, HNRNPU, HOPX, HSH2D, HSP90AA1, HSPA1A, HSPA1B, HSPA5, HSPB1, HSPH1, HUWE1, ICAM1, ID2, IDS, IER2, IFITM1, IFITM2, IFITM3, IFNG, IFNGR1, IFRD1, IGF2R, IGFBP7, IKZF1, IKZF3, IL10RA, IL18RAP, IL2RB, IL32, IL7R, INPP4B, IQGAP1, IRF1, IRF8, ISCU, ITGA4, ITGAL, ITGAM, ITGB1, ITGB2, ITGB7, ITK, ITM2A, JAK1, JMJD1C, JTB, JUN, JUNB, JUND, KANSL1, KAT6A, KDM5A, KLF12, KLF2, KLF6, KLRB1, KLRC1, KLRD1, KLRF1, KLRG1, KMT2A, KRT10, KRTCAP2, LAMTOR4, LAPTM5, LAT, LAT2, LBH, LBR, LCK, LCP1, LDHB, LDLRAP1, LEF1, LEPROTL1, LGALS1, LIMD2, LIME1, LITAF, LNPEP, LPCAT1, LSM7, LSP1, LTB, LY6E, LYAR, LYST, MACF1, MAFF, MAL, MAP3K2, MAP3K8, MATK, MBNL1, MBP, MCL1, METRNL, MIF, MRPL57, MRPS21, MT-CO1, MT-CO3, MT-ND1, MT2A, MYBL1, MYCBP2, MYH9, MYL12A, MYL12B, MYL6, MYO1F, MYO1G, MZT2B, NACA, NCAM1, NCOR1, NCOR2, NCR1, NCR3, NDFIP1, NDUFA1, NDUFA12, NDUFA3, NDUFB10, NDUFB11, NDUFB2, NDUFB4, NDUFB9, NDUFS5, NDUFS8, NEDD8, NEK7, NELL2, NFATC2, NFKB1, NFKBIA, NFKBIZ, NHERF1, NIN, NIPBL, NKG7, NKTR, NOP10, NOP53, NOSIP, NPM1, NR4A1, NR4A2, NR4A3, NSA2, NSD1, NUFIP2, OAZ1, OCIAD2, OGA, OST4, OSTF1, OXNAD1, PABPC1, PAG1, PARK7, PARP8, PCBP1, PCM1, PCNX1, PDE3B, PDE4B, PDE7A, PDIA3, PEBP1, PFDN5, PFN1, PHACTR2, PHB2, PIK3IP1, PIK3R1, PIM1, PIP4K2A, PITPNC1, PLAAT4, PLAC8, PLEK, POLR1D, POLR2L, PPDPF, PPIA, PPIB, PPP1CA, PPP1R10, PPP1R15A, PPP1R16B, PPP2R5C, PRDM1, PRDX5, PRELID1, PRF1, PRKCH, PRMT2, PRPF8, PRR13, PRRC2B, PRRC2C, PRSS23, PSMA7, PSMB1, PSMB10, PSMB3, PSMB8, PSMB9, PSME1, PSME2, PTBP3, PTGDR, PTGER4, PTMA, PTPN12, PTPN4, PTPRC, PTPRJ, PYHIN1, RAC2, RACK1, RALGAPA1, RAN, RAP1B, RASGRP1, RASGRP2, RASSF1, RASSF5, RBIS, RBL2, RBM25, RBM3, RBX1, REL, RESF1, REX1BD, RGS1, RGS10, RHOA, RIN3, RNF125, RNF149, RNF19A, RNF213, ROMO1, RPL10, RPL10A, RPL11, RPL12, RPL13, RPL13A, RPL14, RPL15, RPL17, RPL18, RPL18A, RPL19, RPL21, RPL22, RPL22L1, RPL23, RPL23A, RPL24, RPL26, RPL27, RPL27A, RPL28, RPL29, RPL3, RPL30, RPL31, RPL32, RPL34, RPL35, RPL35A, RPL36, RPL36A, RPL36AL, RPL37, RPL37A, RPL38, RPL39, RPL4, RPL41, RPL5, RPL6, RPL7, RPL7A, RPL8, RPL9, RPLP0, RPLP1, RPLP2, RPS11, RPS12, RPS13, RPS14, RPS15, RPS15A, RPS16, RPS18, RPS19, RPS2, RPS20, RPS21, RPS23, RPS24, RPS25, RPS26, RPS27, RPS27A, RPS27L, RPS28, RPS29, RPS3, RPS3A, RPS4X, RPS5, RPS6, RPS7, RPS8, RPS9, RPSA, RSRP1, RTRAF, S100A10, S100A11, S100A4, S100A6, S1PR5, SAMD3, SAP18, SARAF, SATB1, SEC11A, SEC61B, SEC61G, SELENOH, SELENOW, SELL, SELPLG, SEM1, SERF2, SERINC1, SERP1, SETX, SF3B1, SF3B5, SF3B6, SFPQ, SH2D1A, SH2D1B, SH2D2A, SH3BGRL3, SIK3, SIRPG, SIT1, SLA, SLAMF6, SLAMF7, SLC20A1, SLC25A5, SLC25A6, SLC2A3, SLC38A1, SLC38A2, SLC4A7, SLFN12L, SLFN5, SMARCA2, SMARCA5, SMCHD1, SMDT1, SMG1, SNRPB, SNRPD2, SNRPD3, SNRPF, SNRPG, SNU13, SOD1, SON, SPCS1, SPINK2, SPN, SPOCK2, SPON2, SPTAN1, SPTSSB, SRGN, SRP14, SRP9, SRPRA, SRRM2, SRSF7, SSBP1, SSH2, SSR2, SSR4, ST13, ST8SIA4, STAT4, STK10, STK17B, STK4, STOM, SUB1, SUMO2, SYNE1, SYNE2, SYNRG, SYTL3, TAF10, TAGAP, TAGLN2, TAOK1, TAPBP, TBCA, TBX21, TC2N, TCF25, TCF7, TCIRG1, TENT5C, TGFB1, TGFBR2, TGFBR3, TGOLN2, THEMIS, TIGIT, TLE5, TLN1, TMA7, TMEM258, TMSB10, TMSB4X, TNF, TNFAIP3, TNFRSF18, TNFRSF4, TNFSF10, TNFSF9, TNRC6B, TOMM7, TPI1, TPM3, TPM4, TPST2, TPT1, TRABD2A, TRAPPC1, TRAPPC10, TRIR, TRMT112, TSPO, TSTD1, TTC38, TXK, TYROBP, UBA52, UBB, UBC, UBL5, UBXN1, UCP2, UFC1, UQCR10, UQCR11, UQCRB, UQCRH, UQCRQ, USP36, UTRN, UXT, VAMP8, VCL, VIM, VPS13C, VPS28, WDR83OS, WIPF1, WNK1, WSB1, XBP1, XCL1, XCL2, XRN1, YBX1, YWHAZ, ZBTB38, ZEB2, ZFP36, ZFP36L2, ZNF217, ZNF683

Column: jciinsight-10-183080-s065.xlsx-Table_S5-feature
Genes (668): AAK1, ABRACL, ACTB, ACTG1, ADAM10, ADAR, AHNAK, AKAP13, ALDOA, ALKBH7, ALOX5AP, ANAPC16, ANKRD11, ANKRD12, ANKRD44, ANP32B, ANXA1, ANXA2, APRT, ARGLU1, ARHGDIB, ARID1B, ARID4B, ARID5B, ARIH1, ARL4C, ARL6IP4, ARLN, ARMH1, ARPC3, ASH1L, ATF7IP, ATM, ATP2B4, ATP5F1D, ATP5F1E, ATP5IF1, ATP5MC2, ATP5MC3, ATP5MF, ATP5MG, ATP5MJ, ATP5MK, ATP5PB, ATP5PD, ATP5PF, ATP6V0E1, ATP6V1F, ATP6V1G1, ATXN1, B2M, BANF1, BATF, BBLN, BCL2, BCL6, BIRC6, BPTF, BRK1, BTF3, BTG2, BTLA, C12orf57, C19orf53, C1QBP, C1orf162, CALM1, CALM2, CALM3, CAMK4, CANX, CARD16, CASK, CASP8, CCDC88C, CCND2, CCNI, CCNL1, CCR4, CCR7, CD2, CD200, CD27, CD37, CD3D, CD3E, CD40LG, CD44, CD46, CD48, CD52, CD55, CD69, CD7, CD74, CD79A, CD82, CD84, CD99, CELF2, CEMIP2, CEP350, CFL1, CFLAR, CHCHD10, CHCHD2, CHI3L2, CIB1, CLIC1, CNBP, CNN2, COMMD6, CORO1A, CORO1B, COTL1, COX4I1, COX5B, COX6A1, COX6B1, COX6C, COX7A2, COX7A2L, COX7B, COX7C, COX8A, COXFA4, CPM, CRYBG1, CSTB, CTLA4, CTSB, CUTA, CXCL13, CXCR4, CXCR5, CYBA, CYLD, DAD1, DAZAP2, DBI, DDX17, DDX3X, DDX6, DHRS7, DIAPH1, DNAJB1, DOCK10, DOCK8, DUSP1, DUSP2, DYNC1H1, DYNLL1, DYNLRB1, EDF1, EEF1A1, EEF1B2, EEF1D, EEF2, EIF1, EIF3E, EIF3F, EIF3G, EIF3H, EIF3K, EIF3L, ELOB, EMB, EML4, EMP3, ENO1, EP300, ERH, ERP29, ETS1, EZR, FABP5, FAU, FBL, FCMR, FKBP5, FLNA, FLT3LG, FNBP1, FOS, FOSB, FOXP1, FOXP3, FTH1, FTL, FUS, FXYD5, FYN, GABARAP, GAPDH, GBP2, GBP5, GIMAP4, GIMAP7, GLCCI1, GLG1, GLS, GMFG, GNAI2, GNAS, GNG4, GNG5, GPR174, GPR183, GPRIN3, GPSM3, GPX4, GUK1, GYPC, H2AZ1, H3-3A, H3-3B, H4C3, HCST, HIGD2A, HINT1, HIPK1, HLA-A, HMGB1, HMGN1, HMGN2, HNRNPA1, HNRNPA2B1, HNRNPU, HSP90AA1, HSP90AB1, HSPA1A, HSPA1B, HSPA5, HSPB1, HSPH1, HUWE1, ICA1, IFI16, IFITM1, IFITM2, IGFBP4, IKZF1, IKZF2, IKZF3, IL10RA, IL2RA, IL32, IL6R, IL6ST, IL7R, INPP4B, IQGAP1, IQGAP2, IRF4, ISCU, ISG20, ITGAL, ITGB1, ITK, ITM2A, JUN, JUNB, JUND, KANSL1, KAT6A, KLF2, KLF6, KLRB1, KMT2A, KMT2C, KMT2E, KRT10, KRTCAP2, LAG3, LAMTOR4, LAPTM5, LAT, LBH, LBR, LCP1, LDHB, LEF1, LEPROTL1, LGALS1, LIMD2, LIMS1, LIMS2, LNPEP, LSM7, LSP1, LTB, LY6E, MACF1, MAF, MAGEH1, MAP4K4, MBNL1, MBP, MCL1, MIF, MRPL57, MRPS21, MT-ATP6, MT-ATP8, MT-CO1, MT-CO2, MT-CO3, MT-CYB, MT-ND1, MT-ND4L, MT-ND5, MXD4, MYADM, MYCBP2, MYH9, MYL12A, MYL12B, MYL6, MZT2A, MZT2B, N4BP2L2, NACA, NAP1L1, NDUFA1, NDUFA12, NDUFA3, NDUFB10, NDUFB11, NDUFB2, NDUFB4, NDUFB9, NDUFS5, NEDD8, NFAT5, NFATC1, NFATC2, NFKBIA, NFKBIZ, NIPBL, NKTR, NOP10, NOP53, NOSIP, NPM1, NR3C1, NR4A2, NSA2, NSD1, NUFIP2, OAZ1, OCIAD2, OGA, OGT, OST4, PAG1, PARK7, PARP14, PASK, PBXIP1, PCBP1, PCM1, PCNX1, PDCD1, PDE4B, PDE7A, PEBP1, PFDN5, PFN1, PGAM1, PHACTR2, PHB2, PHTF2, PIM2, PIP4K2A, PKM, PLAAT4, PLP2, POLR1D, POLR2L, POU2AF1, PPA1, PPDPF, PPIA, PPIB, PPP1CA, PPP1CC, PPP1R10, PPP1R15A, PRDX2, PRKCH, PRR13, PRRC2B, PRRC2C, PSMA7, PSMB1, PSMB10, PSMB3, PSMB9, PSME1, PSME2, PTGER4, PTMA, PTMS, PTPN11, PTPN7, PTPRC, PTPRJ, PVALB, RAB27A, RAC1, RAC2, RACK1, RAN, RANBP2, RAP1A, RASGRP1, RASGRP2, RBIS, RBM3, RBM39, RBX1, RCAN3, REL, RESF1, RGCC, RGS1, RGS10, RHOA, RILPL2, RIPOR2, RNF149, RNF19A, RNF213, RORA, RPL10, RPL10A, RPL11, RPL12, RPL13, RPL13A, RPL14, RPL15, RPL17, RPL18, RPL18A, RPL19, RPL21, RPL22, RPL23, RPL23A, RPL24, RPL26, RPL27, RPL27A, RPL28, RPL29, RPL3, RPL30, RPL31, RPL32, RPL34, RPL35, RPL35A, RPL36, RPL36A, RPL36AL, RPL37, RPL37A, RPL38, RPL39, RPL4, RPL41, RPL5, RPL6, RPL7, RPL7A, RPL8, RPL9, RPLP0, RPLP1, RPLP2, RPS11, RPS12, RPS13, RPS14, RPS15, RPS15A, RPS16, RPS18, RPS19, RPS2, RPS20, RPS21, RPS23, RPS24, RPS25, RPS26, RPS27, RPS27A, RPS28, RPS29, RPS3, RPS3A, RPS4X, RPS4Y1, RPS5, RPS6, RPS7, RPS8, RPS9, RPSA, RSL1D1, RSRP1, RTKN2, RTRAF, RUNX1, S100A10, S100A11, S100A4, S100A6, SAMHD1, SAP18, SARAF, SAT1, SCAF11, SEC61B, SEC61G, SELENOH, SELENOW, SELL, SELPLG, SEM1, SEMA4D, SERF2, SERP1, SESN3, SETX, SF1, SF3B1, SF3B5, SH2D1A, SH3BGRL3, SH3KBP1, SIRPG, SIT1, SKP1, SLA, SLC25A5, SLC25A6, SLC2A3, SLC38A1, SLC38A2, SLC4A7, SLC9A9, SLFN5, SMCHD1, SMCO4, SMDT1, SMG1, SMIM26, SNRPD2, SNRPF, SNRPG, SNU13, SNX9, SOCS1, SOD1, SON, SORL1, SPCS1, SPCS2, SPEN, SPOCK2, SPTAN1, SPTBN1, SRGN, SRP14, SRP9, SRRM2, SRSF11, SSR2, SSR4, ST13, STAM, STAT1, STK10, STK17B, STK4, SUB1, SUMO2, SYNE1, SYNE2, TAF10, TAGAP, TAGLN2, TAPBP, TBC1D4, TBCA, TC2N, TCF7, TGFB1, TGFBR2, TGOLN2, TIGIT, TIMP1, TLE5, TLN1, TMA7, TMEM131L, TMEM258, TMSB10, TMSB4X, TNFAIP3, TNFRSF1B, TNFRSF4, TNFSF8, TNIK, TNRC6B, TOMM20, TOMM7, TOX, TOX2, TPI1, TPM3, TPT1, TRABD2A, TRAPPC1, TRIM8, TRIP12, TRIR, TRMT112, TSC22D3, TSPO, TSTD1, TTN, TUBA4A, TUBB, TXNIP, UBA52, UBB, UBC, UBL5, UBXN1, UCP2, UQCR10, UQCR11, UQCRB, UQCRC2, UQCRH, UQCRQ, USP15, UTRN, UXT, VAMP8, VIM, VPS13C, WDR83OS, WIPF1, WNK1, YBX1, YPEL5, YWHAQ, ZC3HAV1, ZFP36, ZFP36L1, ZFP36L2, ZNF292, ZNRF1

Column: jciinsight-10-183080-s065.xlsx-Table_S7-feature
Genes (993): ABRACL, ACAP1, ACP5, ACTB, ACTG1, ACTR2, ACTR3, ACY3, ADA, ADAM10, ADAM19, ADAM28, ADK, AFF2, AFF3, AFF4, AHNAK, AIM2, AIP, AKAP13, AKAP9, ALDOA, ALKBH7, ALOX5AP, AMFR, ANAPC16, ANKLE2, ANKRD11, ANKRD12, ANKRD44, ANP32B, ANXA6, APLP2, APRT, ARF5, ARGLU1, ARHGAP24, ARHGDIB, ARID1A, ARID1B, ARID4B, ARID5B, ARL6IP4, ARL6IP5, ARLN, ARPC1B, ARPC2, ARPC3, ARPC5, ASB13, ASH1L, ATF7IP, ATM, ATP2A3, ATP2B1, ATP5F1A, ATP5F1B, ATP5F1C, ATP5F1D, ATP5F1E, ATP5IF1, ATP5MC2, ATP5MC3, ATP5MF, ATP5MG, ATP5MJ, ATP5MK, ATP5PB, ATP5PD, ATP5PF, ATP6V0C, ATP6V0D1, ATP6V0E1, ATP6V1F, ATP6V1G1, ATRX, AUP1, B2M, BACH2, BANF1, BANK1, BASP1, BAZ2A, BBLN, BCAP31, BCAS4, BCL11A, BCL2, BCL2A1, BCL6, BCL7A, BCLAF1, BIK, BIRC3, BIRC6, BLNK, BLOC1S6, BMP2K, BOD1L1, BPTF, BRD2, BRK1, BRWD1, BTAF1, BTF3, BTG1, BTG2, C12orf57, C19orf53, C1QBP, C1orf162, CALM1, CALM2, CALM3, CALR, CAMK1, CAMK2D, CAP1, CAPG, CAPZA1, CAPZB, CCDC50, CCDC69, CCDC88A, CCDC88C, CCNI, CCNL1, CCNT2, CCR7, CD180, CD19, CD1C, CD200, CD22, CD27, CD37, CD38, CD40, CD44, CD47, CD48, CD52, CD53, CD55, CD69, CD72, CD74, CD79A, CD79B, CD81, CD82, CD83, CD99, CDCA7, CDK13, CDK2AP2, CDK5RAP3, CDV3, CELF2, CEMIP2, CEP350, CFL1, CHCHD10, CHCHD2, CHD1, CHD2, CHD7, CHORDC1, CHPT1, CIB1, CIITA, CIRBP, CLASP2, CLEC2B, CLEC2D, CLIC1, CLIC4, CLK1, CLTA, CNBP, CNN2, COBLL1, COL19A1, COMMD6, CORO1A, COTL1, COX4I1, COX5A, COX5B, COX6A1, COX6B1, COX6C, COX7A2, COX7B, COX7C, COX8A, COXFA4, CPNE3, CPNE5, CR2, CREBBP, CRIP1, CSK, CSTB, CTSH, CTSZ, CUL3, CUTA, CUX1, CXCR4, CXCR5, CYB561A3, CYB5R3, CYBA, CYBB, CYTIP, DAAM1, DBI, DBNL, DCAF12, DDIT4, DDX17, DDX24, DDX3Y, DDX5, DDX6, DEF8, DENND4A, DHRS9, DMXL1, DNAJB1, DNAJC10, DNMT1, DOCK8, DTX1, DUSP1, DUSP2, DUSP4, DYNLL1, DYNLRB1, E2F5, EAF2, EDF1, EEF1A1, EEF1B2, EEF1D, EEF2, EID1, EIF1, EIF2AK3, EIF3A, EIF3D, EIF3E, EIF3F, EIF3G, EIF3H, EIF3I, EIF3K, EIF3L, EIF4A2, EIF4G2, EIF5, EIF5A, ELF1, ELL3, ELOB, EML4, EMP3, ENO1, EP300, EPC1, EPS15, ERH, ERP29, ERP44, ETNK1, EVL, EWSR1, EZR, FAM3C, FAU, FBL, FCER2, FCHSD2, FCMR, FCRL1, FCRL3, FCRL5, FCRLA, FERMT3, FGD2, FGR, FKBP1A, FLNA, FMNL3, FNBP4, FOS, FOSB, FOXP1, FTH1, FTL, FUS, FXYD5, GABARAP, GABARAPL2, GADD45B, GAPDH, GCHFR, GCSAM, GDI2, GGA2, GLG1, GLS, GMDS, GMFG, GNA13, GNAI2, GNAS, GNB2, GNG5, GPCPD1, GPR183, GPSM3, GPX4, GRB2, GRHPR, GRN, GSTK1, GSTP1, GYPC, H2AZ1, H2AZ2, H3-3A, H3-3B, H4C3, HCLS1, HDAC1, HERPUD1, HIGD2A, HINT1, HLA-A, HLA-B, HLA-C, HLA-DMA, HLA-DMB, HLA-DPA1, HLA-DPB1, HLA-DQA1, HLA-DQA2, HLA-DQB1, HLA-DRA, HLA-DRB1, HLA-DRB5, HLA-E, HLA-F, HMCES, HMGA1, HMGB1, HMGN1, HMGN2, HNRNPA0, HNRNPA1, HNRNPA2B1, HNRNPA3, HNRNPC, HNRNPD, HNRNPDL, HNRNPU, HOPX, HS2ST1, HSBP1, HSH2D, HSP90AA1, HSP90B1, HSPA1A, HSPA1B, HSPA8, HSPD1, HSPH1, HTR3A, HUWE1, HVCN1, IER2, IFITM1, IFITM2, IGLL5, IKZF1, IKZF3, IL4R, IMP4, INPP5D, IQGAP1, IRAG2, IRF1, IRF8, ISCU, ISG20, ITGA4, ITGAE, ITGB2, ITM2B, ITM2C, ITPR1, ITSN2, JAK1, JCHAIN, JMJD1C, JPT1, JTB, JUN, JUNB, JUND, KANSL1, KAT6A, KDM5A, KLF2, KLF6, KLHL6, KMT2A, KMT2C, KMT2E, KRT10, KRTCAP2, KTN1, LAMTOR4, LAMTOR5, LAPTM5, LAT2, LBR, LCK, LCP1, LDHB, LGALS1, LIMD2, LIMS1, LITAF, LMBRD1, LMO2, LNPEP, LPP, LPXN, LRRFIP1, LSM10, LSM14A, LSM7, LSM8, LSP1, LTB, LUC7L, LY6E, LY86, LY9, LYPLA1, LYPLAL1, MACF1, MACROH2A1, MAP1LC3B, MAP3K1, MAP3K2, MAP4K4, MARCKS, MARCKSL1, MBD2, MBD4, MBNL1, MCL1, MCTP2, MDH1, MDM4, MEF2B, MEF2C, METAP2, MGAT5, MICAL3, MIF, MKNK2, MOB1A, MPHOSPH8, MRPL51, MRPS21, MS4A1, MS4A7, MT-ATP6, MT-ATP8, MT-CO1, MT-CO2, MT-CO3, MT-CYB, MT-ND1, MT-ND2, MT-ND3, MT-ND4, MT-ND4L, MT-ND5, MT-ND6, MTDH, MTF2, MTMR14, MTPN, MX1, MYBL1, MYC, MYCBP2, MYH9, MYL12A, MYL12B, MYL6, MYO1E, MYO9B, MZB1, MZT2B, N4BP2L2, NACA, NANS, NCF1, NCKAP1L, NCOA3, NCOR2, NDUFA1, NDUFA12, NDUFAB1, NDUFB10, NDUFB11, NDUFB2, NDUFB3, NDUFB4, NDUFB9, NDUFC1, NDUFS5, NEDD8, NEDD9, NEIL1, NFKB1, NFKBIA, NHP2, NIBAN3, NIN, NIPBL, NKTR, NOP10, NOP53, NPM1, NR3C1, NR4A1, NR4A2, NSA2, NSD1, NSD3, NSMCE1, NUFIP2, OAZ1, ODC1, OFD1, OGA, OGG1, OST4, PACS1, PAFAH1B1, PAG1, PARK7, PARP1, PARP14, PARP15, PAX5, PCBP1, PCM1, PCSK7, PDCD4, PDE4B, PDE7A, PDIA4, PDLIM1, PEBP1, PFDN5, PFN1, PGLS, PHB2, PHC3, PHF6, PIK3AP1, PIKFYVE, PKIG, PKM, PLAC8, PLCG2, PLEK, PLEKHA2, PLEKHG1, PLP2, PLPP5, PNISR, PNN, PNRC1, POLD4, POLR2G, POLR2L, POMP, POU2AF1, POU2F2, PPDPF, PPIA, PPIB, PPP1CA, PPP1CC, PPP1R10, PPP1R15A, PPP1R16B, PPP4C, PRDM2, PRDX1, PRDX3, PRDX5, PRDX6, PRELID1, PREX1, PRKCB, PRKCD, PRPF38B, PRPSAP2, PRR13, PRRC2B, PRRC2C, PSAP, PSMA7, PSMB1, PSMB10, PSMB3, PSMB6, PSMB8, PSMB9, PSMD8, PSME1, PTMA, PTP4A2, PTPN1, PTPN18, PTPN6, PTPRC, PTTG1, PXK, RAB31, RABEP2, RABGAP1L, RAC1, RAC2, RACK1, RALGAPA1, RALGPS2, RAN, RANBP2, RAP1B, RAPGEF1, RAPGEF5, RASGEF1B, RASGRP3, RASL11A, RBBP4, RBBP6, RBIS, RBM25, RBM3, RBM38, RBM39, RBM6, RBMX, RBX1, REL, RESF1, RFC1, RFTN1, RGS1, RGS10, RGS13, RGS2, RHBDF2, RHOA, RHOB, RHOG, RHOH, RICTOR, RIPOR2, RNASET2, RNF19A, RNF213, RNGTT, ROMO1, RPL10, RPL10A, RPL11, RPL12, RPL13, RPL13A, RPL14, RPL15, RPL17, RPL18, RPL18A, RPL19, RPL21, RPL22, RPL22L1, RPL23, RPL23A, RPL24, RPL26, RPL27, RPL27A, RPL28, RPL29, RPL3, RPL30, RPL31, RPL32, RPL34, RPL35, RPL35A, RPL36, RPL36A, RPL36AL, RPL37, RPL37A, RPL38, RPL39, RPL4, RPL41, RPL5, RPL6, RPL7, RPL7A, RPL8, RPL9, RPLP0, RPLP1, RPLP2, RPS11, RPS12, RPS13, RPS14, RPS15, RPS15A, RPS16, RPS18, RPS19, RPS2, RPS20, RPS21, RPS23, RPS24, RPS25, RPS26, RPS27, RPS27A, RPS27L, RPS28, RPS29, RPS3, RPS3A, RPS4X, RPS4Y1, RPS5, RPS6, RPS7, RPS8, RPS9, RPSA, RRAS2, RSF1, RSL1D1, RSRP1, RTRAF, S100A10, S100A4, S100A6, SAP18, SARAF, SAT1, SCAND1, SCIMP, SCPEP1, SEC14L1, SEC61B, SEC61G, SEC62, SECISBP2, SEL1L3, SELENOF, SELENOH, SELENOT, SELL, SEM1, SEMA4A, SERF2, SERINC1, SERP1, SERPINA9, SESN3, SET, SETD2, SETX, SF1, SF3B1, SF3B5, SF3B6, SFPQ, SH2B2, SH3BGRL, SH3BGRL3, SH3KBP1, SIAH2, SIT1, SLC25A3, SLC25A5, SLC25A6, SLC2A3, SLC38A1, SMAP2, SMARCB1, SMCHD1, SMDT1, SMG1, SMIM14, SMIM20, SNAP23, SNRNP200, SNRPB, SNRPD2, SNRPD3, SNU13, SNX2, SNX29, SNX3, SNX5, SOCS1, SOD1, SON, SORL1, SP100, SP110, SPATS2, SPCS1, SPEN, SPI1, SPRED2, SPTAN1, SRGN, SRP14, SRP9, SRRM1, SRRM2, SRSF11, SRSF2, SRSF3, SRSF5, SRSF7, SRSF9, SSBP2, SSH2, SSR2, SSR4, ST13, ST6GAL1, STAG3, STAT3, STK17A, STK17B, STK4, STMN1, STX7, SUB1, SUGCT, SUMO2, SUSD3, SWAP70, SYK, SYNE2, SYNGR2, SYNRG, SYPL1, SYTL1, SYVN1, TACC1, TAF10, TAF1D, TAF7, TAGAP, TAGLN2, TAPBP, TBC1D10C, TBCA, TCEA1, TCF25, TCL1A, TENT5C, TERF2, TERF2IP, TGFBR2, TGOLN2, TKT, TLE5, TLN1, TMA7, TMBIM6, TMED8, TMEM123, TMEM131, TMEM131L, TMEM243, TMEM258, TMEM259, TMSB10, TMSB4X, TNFRSF13B, TNFRSF17, TNFSF9, TNRC6B, TOMM20, TOMM7, TOP1, TOX, TPI1, TPM3, TPM4, TPT1, TRAF5, TRAPPC1, TRIM38, TRIR, TRMT112, TSC22D3, TSPAN3, TSTD1, TTN, TUBA1A, TUBA1B, TUBB, TUBB2A, TUT4, TWF2, TXNIP, UBA52, UBB, UBC, UBE2A, UBE2D2, UBE2J1, UBE2L3, UBE2N, UBL5, UBQLN1, UBR5, UBXN1, UCP2, UFC1, UQCR10, UQCR11, UQCRB, UQCRH, USP15, USP22, USP6NL, UTRN, UTY, UVRAG, UXT, VAMP8, VAV3, VIM, VNN2, VPREB3, VPS13C, VPS28, WASHC4, WDFY4, WDR1, WDR83OS, WIPF1, WSB1, YBX1, YBX3, YPEL5, YWHAB, ZBTB20, ZC3HAV1, ZCCHC7, ZEB2, ZFAND6, ZFP36, ZFP36L1, ZFP36L2, ZNF106, ZNF292, ZNF581, ZYX
